Gene lists read by software from the paper's tables and supplementary files (Rummagene). Names were converted to human gene symbols, whatever the organism studied; row order is not kept.

Genes (1108): ARHGAP31 KCNK2 WSCD1 RAPGEF4 TEAD1 RYR3 GALNTL6 POSTN ARHGAP28 KCNC2 KCTD1 GRPR SEMA5A KCNH4 APBB2 TAC1 PPP2R1B CNBD1 ARHGEF6 SMYD3 ACADL FBLN7 SOX13 ADAP2 GFRA1 RNF182 SLC6A1 HS3ST2 CUX2 CREG2 GCNT2 FAM20A ZNF229 FXYD6 GPD2 CGNL1 CEP70 ERCC6 ANK3 PDGFRL MEIS3 RHOBTB3 MAP7 PHACTR2 DLGAP3 EPB41L4A CSGALNACT1 ASTN2 TNPO1 SNTG1 NGLY1 CALD1 MYRIP RAB27A BMP6 RGS5 SLC35F4 KCNAB3 JAK2 FGF2 GRM8 TGFB2 RAPGEF5 DLG1 RASSF4 LRFN5 GRM4 SORCS1 CRACD NFIX PLD5 ANKDD1B MEPE SLC1A2 TMEM132D PKNOX2 TACR1 NR6A1 CHRM3 NPAS1 ROBO1 NWD2 SLC38A1 LRATD1 CCPG1 HPSE CACNB4 TEK KIRREL1 VWC2 SCN7A GLDN UCHL1 ATP9A AUH JPH1 PHYHIPL PRKD1 LRRC7 CTNND2 MCC NF2 SIRAL1 ST8SIA6 KCNN2 GDA ADCY8 SYT1 NFIB SLC7A14 LMBRD1 LRRTM4 TMEM178B BARD1 TDRD9 CDHR3 GXYLT2 CDCA7L CELF3 AKAP7 SLC6A16 CHST11 HPCAL4 TCIM WFS1 GPHN ANKRD18A ATP1B1 PHTF2 SERPINI1 MAMDC2 SLCO5A1 NT5DC3 FRMPD1 MINDY2 PNMA6F SYT5 ERBB4 GPI GRIK2 EVA1C SULF1 GPC3 GAD2 IL1RAPL2 PCDH7 RPS6KA3 CHRM5 NECAB2 WIPF3 SLC30A3 CACNA1A SST CDH7 GNG4 AHNAK2 JAM2 EPB41 GRK3 DENND2A LIN7A UTRN PEX5L FGF9 HECW1 SGSM1 SLC47A1 ADAMTS9 TP63 NTRK3 GRIK4 IGF1 ZNF439 BIRC3 REPS1 GABRG3 SLC24A4 GRIA3 COL12A1 MYBPC1 FAM110B ADAMTS20 MYADM PTGER4 HAPLN1 BCAN FRMD4A C11orf58 HS6ST2 NETO1 PLPPR1 CHRD FAM163A LANCL1 TSHZ3 ADAMTS18 MSI2 ADD3 GPM6A EPHA5 CPEB1 HS3ST5 TOX3 KCND2 CCDC178 ATP8A2 OTOGL LAMP5 MAMLD1 NEO1 TRPC5 EXD3 ATP11C FAM135A ADCY7 AKAIN1 SLA ITGA8 FSTL4 INPP4B NPPC CCDC32 DNAH9 CRACDL GAB1 PITPNM3 SEMA6A TMX4 GUCY1A1 LIMCH1 CDC14B WWP1 MTSS1 GLG1 ADGRB3 CLMP FLT3 ATP10D STAT5B ARHGAP29 TMEM132C PGAP4 COL4A2 CABP1 TOX FAM78B KHDRBS2 SSBP3 CTXND1 UNC13C ANKS1B SORBS1 TSPAN18 PPM1H RAB3B DNER SLC29A3 TMEFF1 NTRK2 SAMD3 CARMIL1 SPON1 SYNPR CTNNA2 NPY1R TRMT9B ZFPM2 CMIP MAP3K13 USP31 STX12 MARCKS CDKL5 TMEM132E SLC20A2 GPRC5A ROR2 PRMT8 RASA1 GRIP2 MAP3K20 SGTB PRKCG PPP4R4 GRIN1 JAZF1 NRSN1 CAP2 SEL1L3 ADCY2 BRINP1 NHS RIN2 ADCY1 SLC25A43 GAS7 LHFPL3 SAMD5 PDE10A LYPD1 GPR149 IL6ST KCTD15 CACNA2D2 NCK2 FBN2 SLITRK1 ST6GALNAC5 CNTNAP4 ENOX2 GABRB2 OSBPL10 SLC5A8 SPPL2A SYN2 RBMS3 GRIA2 ESRRG LDB2 MTUS1 LRFN2 KCNMB2 CNTNAP2 TENM1 SH3GL3 TDRD3 GREB1L SIK2 TMEM200A TOX2 WLS SNED1 TLN2 CALN1 DCN SOX5 RASGRF2 NEGR1 MYO16 ACSL4 SGCD RIMBP2 SLC25A48 DPYSL3 ZPBP PHLPP1 ZNF730 SV2C TRIM9 SEMA3A HTR4 TRPC3 PALM2AKAP2 CACNA2D3 PTPRE SBF2 FNBP1L LIFR PPARGC1A MRAP2 ARHGAP42 PDZD2 SLC35D4 IL1RAPL1 CTBP2 ILDR2 NBPF15 ALCAM NEFH PPP2R2C PCBP3 XKR4 CA8 SLC60A1 ETV1 GALNT18 FMN1 CELF2 SDK1 CHL1 MRE11 PVALB C1QL1 MBP SKAP2 PCDH15 MOXD1 PLCH1 C2orf80 NKAIN3 DNAH14 MCF2 PTPRM NDST4 PARM1 KCNB2 ICA1L CELF4 CDK6 IVNS1ABP CDH13 NCOA3 TMEM59L KATNAL1 LHX6 RNF115 NRG1 TTC12 F2R EEPD1 MCTP1 GAD1 TLL2 HACD1 DUSP10 KAT6B KAZN EFR3B KALRN NSUN6 CLEC2D SCN1A MDGA2 COLGALT2 ZNF69 CCDC148 SPARCL1 SCN9A DCLK2 GRB10 MAPRE3 FBXL7 ICA1 MTR NIPAL1 INSYN2B STARD13 TBL1X LAYN CAMK1D TMEM47 LYPD6B ANXA5 TAC3 EPHA3 HAPLN4 PID1 EYA4 INPP5F ROR1 ANOS1 HEG1 IQGAP2 PLAGL1 PAN3 PITPNC1 SNAP25 TCP11L1 ME1 PRKAR1B CFAP161 SLC1A3 CCNJL KLF12 ITGA9 TRERF1 SH3RF3 TPD52 MCAM APBA2 GRM1 LNPEP MCUB PSEN1 LRP8 EPB41L2 GABBR2 HPSE2 MAF FRAS1 DLGAP1 LANCL3 CCND2 MYO3B PLA2G4C EDNRA EPB41L5 RPH3AL GPR137C POU3F4 CACNA1B CNTNAP3B LDLRAD4 CPNE8 TNR JAM3 NR3C2 KLF3 DGKH MYO6 ZFHX3 DPP6 DPP10 SLC4A4 PDSS1 YEATS2 CYFIP2 ITGAV GNG2 ITGA1 SLC36A1 PLCXD3 CDC42SE2 CCK SLC22A15 KLHL4 ABCC4 RSPO3 DRAM1 AFF2 ARFGEF3 NREP CELF1 ALDH1L1 PLXNA4 SRRM4 HRH1 GDPD5 RIPOR2 SHISA9 SEC14L1 SLITRK2 TMTC2 SLC17A8 DNAJC21 TUBA1A GDPD1 CLSTN3 GABRD KIAA0930 RASGRP1 CAMTA1 ADAM17 SYT11 LRRC8C NTM IGSF9B ARHGAP20 ISOC1 KCTD8 BMAL2 CNTN6 PRR16 MAGI1 COL6A1 KLHL1 LRRC38 ENOX1 HCN1 CFAP91 TH BRINP3 IL1RAP LRRTM1 ANTXR1 MAPK8 GULP1 RXRA KCNS3 CCDC136 RNF144B ITPR1 PRRX1 RAB3IP ANKRD26 LTBP1 DYSF PSD3 GREM2 CADM2 GNAS PCSK5 SEM1 PRELID2 TOM1L1 CSMD3 ARSD EFNA5 ACTN1 LRRC4 DOCK10 IL12RB2 SGCZ BMPER ATP2B4 ZBTB1 ERC2 MAGI3 NFIA CACHD1 RERG ZBTB16 KLHDC8A WNT7B ZFR2 ADAMTS19 HTR2A TMEM65 KCNIP4 AJAP1 NCAM2 LOXL1 CPLX3 RAP1GAP2 ADAM22 DNAJC10 B3GLCT HCRTR2 STX3 SLITRK5 PRKCA MEST DPYSL2 ENTPD3 RAPGEF6 ADGRL3 SLC30A10 FUT9 STIM1 ZMIZ1 FOXL2NB ST3GAL1 SHISAL1 CAMK4 LMO3 NEDD4L PTPRZ1 NRP1 BMERB1 LSAMP MARK1 PLCE1 TMSB4X SLC7A2 CFAP54 SACS MYRFL CALY ULK4 CNTN4 PTPRN2 NLN SHISA6 VSTM2B GRIN2A MME HTR1E RASAL1 CRACR2A PTPRB SYNE1 SLC12A2 PPM1L SLC8A1 KLHL13 MGAT4C TUBB3 RRAS2 CACNA1I CRTAC1 VAT1L FLRT2 FOXL2 WSCD2 KIF16B ITSN1 L3MBTL4 CA2 GNAL KIRREL3 STXBP4 BASP1 GRIA4 PAWR MAP3K5 ITGB5 MITF MPPED2 CCDC85A AP1S2 GLCCI1 PAM PTPRF SCN1B CNTN5 TASP1 DIP2B ANXA4 TSPAN9 CNTNAP5 MYO5B IGSF11 FIGN DOCK11 CALB1 SCML4 TLK1 FOXP2 DPY19L2 ANKRD29 PTGFRN SLC35F1 GABRG1 LUZP2 SNCA NT5DC2 LIMS1 ME3 MID1 FRMD6 CDH9 PCDH10 TMEM108 PDZRN3 HMGCS1 HIPK2 MERTK RAP1GDS1 GRIP1 SLC39A10 SYNDIG1 PLA2R1 RAB27B DOCK9 CXADR ELFN1 STK10 GPRIN3 ZBTB46 DAAM2 SHC2 TRIM14 IRS4 OCA2 EPS8 ADAMTS17 SYT14 STYK1 CSMD1 CNKSR2 PRKCE GPC5 PDGFRA PAK3 TBC1D4 GPR63 FMNL2 TMTC1 SFMBT2 NXPH2 ABCC1 FOXN3 OVCH1 ANO4 RBMS1 PHLDB2 BCL11B P3H2 ABTB3 SLC24A3 DHRSX TOP6BL RUNX1T1 DCLK1 CEMIP PLXDC1 CBLN2 HTR1D CDK14 ANO6 ZNF709 TNRC6B TENM2 NIBAN1 KIT ZNF804A ARHGAP18 SMARCA2 LRRTM3 CTTNBP2 GAP43 HS6ST3 HES4 RFTN1 COL25A1 BTBD10 ITPR2 CDH2 SPOCK3 GRIN3A TAFA5 CCSER1 ADAM23 PRICKLE1 PTPRT PEG10 CFAP47 RALYL NRXN1 AHR SDK2 RGS6 DACH2 TMEM150C ZBTB20 EPB41L3 ZNF423 ALK ZC3H12C MFHAS1 MAP6 THSD7B PRRG1 DGKB COL4A1 SPECC1 RBM20 EYS ELAPOR2 KCNIP2 DECR1 CDCA7 TAFA4 ERC1 TSPAN33 PPFIA2 PXDNL GRID2 RORA PIP5K1B VAV3 CXCL14 BMP3 CCDC92 OPHN1 UNC5A OXR1 ARMC9 SVIL ZNF559 SCN3B ZNF519 GPRC5B IGSF21 CACNA2D1 EML4 C1orf21 PDE1A PREX2 CNTNAP3 KCNH1 SOX6 DKK2 PELI2 SLC4A7 PTPRK PLCB4 KCNQ3 MYO1B NYAP2 NRXN3 NKAIN2 DSCAM TIAM1 EBNA1BP2 ARHGAP12 DLGAP2 NPAS3 CCDC138 GABRQ CCDC146 GNG12 STK32B DPYD BTC NMNAT2 AVEN KCNJ6 TJP1 ADARB2 FBXO17 SMOC2 TMEM117 GYG2 PRKCB SHF SIPA1L1 RSU1 APC LRTM1 TRPC4 FAM135B KCNF1 GALNT7 CSK AFF1 SLC66A3 SASH1 SEZ6 GABRA2 IQANK1 TCF7L1 PAG1 EXT1 TSHZ1 DNAH5 ZBBX SYN3 CACNB2 SLIT2 ONECUT2 FGD4 ARHGEF4 SND1 ATRNL1 DLG2 PCDH11X CERS6 MINAR1 EXOC6 PPP2R2B IGFBP3 SPC25 STXBP6 TRPA1 SYTL5 ATP1B3 MYH11 KCNC4 PATJ BICC1 PROX1 SLC27A6 SHROOM3 DGKD RAB8B SORCS3 CMYA5 TRPC6 KLHL14 SEMA6D TSPAN7 PDE7B CDH8 NBAS KCNJ3 DOCK3 HMGCR SYDE2 HIP1 TLE3 GOLIM4 ARL4C CACNG4 KCNB1 LIPC PAPSS2 FAR2 EGF PDGFC ATXN7L3B VOPP1 TRPC7 PLEKHA5 FCHSD2 FGF13 TSPAN5 TTC39C FHDC1 GLRA3 AXIN1 RELN THSD7A QRFPR TM6SF1 ABCA1 ITGA6 C8orf34 MTUS2 CTDSPL TRHDE PLCL1 MRPS22 SORCS2 ANK2 HECW2 COL19A1 DAB1 CDH10 MAGI2 GDF7 PKP4 MKX GBE1 EGFR PDGFD NLGN1 ALDH1A2 NELL2 LRRN1 PDCD4 EPHA4 PBX4 YPEL1 LARGE1 UNC5C RUNX2 SH3D19 NMNAT3 PRKG2 RPS6KA2 DACH1 DMD SSBP2 TANC2 ABI1 DNAAF4 PCDH9 KITLG PTPN13 SPATA13 KCNQ5 ZEB1 ADRA1A PLCB1 CLVS2 FLRT3 THRB LRRC8B HEATR3 LPP SCD5 KIAA1217 ADAM10 CHN1 MAP1LC3A SUSD1 SGK1 SCNN1G BLM BSCL2 MEF2C NOTCH2 SLCO3A1 DAPK1 BICD1 ANKRD30BL CHM CCNYL1 OSBPL8 NFIC FBXL2 CNTN3 ZNF536 ETS1 NAV3 PDE4B RGS9 PTPRO B4GALNT3 MICAL3 GABRA1 PCDH17 BAIAP3 GHR PHACTR1 AMZ1 ANKRD28 ADAMTS2 RASSF3 TMEM45A CAMK2A LCORL PTK2B ARHGAP5 FRMD3 CDH18 KLHL29 IVD PKP2 CRYBG3 DNAH11 GPR161 DPY19L1 GALNT14 VSTM2L ELL2 SYBU KCNH7 TPD52L1 SLC7A8 CFAP44 FNDC3A HRH2 GPC6 RERE RARB PTPRD
Column: ALZ-21-e70012-s030.xlsx-S7_PD_Inh_Depleted_Markers-Table_S7_PD_depleted_inhibitory_neuron_marker_genes

Genes (2309): ZMYND8 STOM FARP2 DOP1A ZNF451 ZNF680 RBM39 IRAG2 ARL17B EP300 CMSS1 THRAP3 SAP130 SNRPC IBTK GGNBP2 CDK6 COLGALT1 MGAT1 SMURF1 NEDD9 UBA6 STRN3 RPS6KC1 CPNE6 METTL25 NEDD4L NUP98 RPRD1B NUMA1 ATP6V0E1 STX7 SRP54 MAGT1 SNX2 HLA-B IDH1 KDM2A CEP170 OTUD4 PDE3B POM121C TET2 KLHL20 BICD2 JAK2 NOL8 CAPN7 TNFRSF1B SLC25A26 INPP5B ZNF609 UMAD1 ADCY7 TYW1 LRRC37A3 DSTN GRIA1 PLEKHO1 TRRAP MCTP1 LINC02798 SMYD3 DISP1 PPHLN1 YTHDF2 PHKB SUCLG2 ATF7IP ADAM22 RPL27A C18orf32 FAM13B TMEM165 VPS35L MED26 SFMBT2 ATG16L1 SUPT6H SYP ZNF644 SLC38A1 DMTF1 CSF3R ATP6V1F BRD1 RCN2 RBL2 GALNT2 USP11 POLA1 POLK MXD4 AUP1 RECK TICAM2 TOB2 AGO3 ZNF292 ADARB1 SKP1 ARPC5 TTC39B FERRY3 ATP5F1A BLZF1 CCNC FNIP1 KATNBL1 GPATCH8 ARAP1 SNW1 HSP90AB1 CNTRL TLR2 TRA2B DDX24 SRGAP2C ZNF706 GSAP TBC1D2B IGBP1 FRS2 SLC35F5 TFG SH3KBP1 RLF PFKFB3 ELOVL5 TBC1D12 RALBP1 OGT RNF169 PABPC4 CAMKMT GIGYF2 SLC71A2 TGS1 UTRN TIAM1 PTPN12 KCNQ3 CPSF7 SYNPR TUT4 MTFR1 CCNH PTP4A2 LARP4 IL1RAP CLCN4 HSP90AA1 DUSP10 KANTR SLMAP PPP2R5A KLHL6 QKI MBNL1 SRSF4 PPP2R1A EIF3E TMEM47 AOPEP CPEB3 ABAT NRCAM EHMT1 USP32 ARHGAP12 ARK2N TWSG1 CHST15 BZW1 SNRNP70 SPRED2 SWAP70 CAMSAP2 ABHD18 ARHGAP24 SQSTM1 POGZ MIA2 QTMAN HEATR1 FBXW4 TRPM7 CRY1 SS18 IDS WDR7 MTOR ANKRD11 MAPKAP1 RPS6KA3 XRN2 RPS6KA1 GOLPH3 MSR1 SLC9A9 TNRC18 SLC12A5 MFSD11 DNAJB1 WASF2 VRK2 TGFBR2 EEFSEC L3MBTL4 ZFP36 RNF111 CLIP1 GNB5 CD164 FAIM2 TBC1D22A RASSF2 LRRK1 SLCO2B1 FAM91A1 KAT6A JADE2 MAP3K5 TSC22D2 APP TFEB DAZAP1 B3GNT5 RNF115 ZNF148 TRMT11 GAPDH SYK MAP3K4 KDM5C LDHB BCKDHB HAVCR2 MFF APLP2 DLG2 PRPF3 ISCU HMGCR GRK5 MRPS28 NAALADL2 DOCK11 CEPT1 TAF4 HUWE1 ZNF512 CLSTN3 TASOR2 CNOT1 UBASH3B IMMP2L MAGEE1 ZNF718 AK2 FNDC3B CREB3L2 CDC16 RABGAP1L PUM3 PSPC1 KLHL18 NEFH PPIA EMSY TAC1 WASHC5 CNTN1 SV2A CLASP1 NF1 ACBD3 XRCC4 STAM2 SMURF2 MLXIP TBC1D16 PPP1CB SCN2B KPNA6 MAFB SPPL3 ZFP36L1 GABRA1 CSGALNACT1 ARMH3 SART3 KMT2E DMXL2 SPG11 CDC42SE2 SCAF4 MBD2 WWC2 TPR PPP4R1 MSL2 ITCH NEK7 LMBR1L LAT2 PHAF1 UBE2E2 LRRFIP2 PLXND1 KCNK13 CMC1 DDX3X ZEB2 LPAR6 EIF5A NXF1 ELP2 LACTB DTNB CSF1R FRMD4A BTBD1 PUM2 ACTR3 SYT17 SPCS1 NCOR1 PPP6R3 CKS2 LPP UTY PAK2 FNBP1L PATJ TMED5 SLC41A3 TIPARP GOT1 ZBTB11 FLCN BIRC6 COG5 KRCC1 TENM1 USF3 CD2AP SBF2 PPIL4 SOD2 MS4A6A PVALB TTC7A CHD7 VPS13B CDK13 DCLRE1C ELF2 VPS13C FARS2 RGL1 TMEM161B SLC6A17 ABCC1 TENT4B BID HSPH1 PITPNA ZFHX3 SLC11A2 NT5C2 JARID2 CMTM6 RAB1A MYO1E ERBIN KIFBP SHPRH FOXO3 GLDN SEC14L1 CEP70 PDE4D RAB33B TAPBP MKNK1 ZFC3H1 TRAPPC10 KDM4C BRD4 CDC14B ARRB2 COX7C NDFIP1 PRIM2 RTL8C GPBP1L1 NOP2 TERF2IP RC3H1 TECR NOL11 DENND3 SMAD4 SEC22B C1orf159 LRRTM2 NLGN4X TUT7 ZNF791 PRDM2 NSD1 PIAS1 RSRC1 SLC1A3 RHBDF2 KHDC4 IFNGR2 SLC39A6 CAMK2N2 LCORL SUSD6 MTMR14 RBM5 PMM2 NTRK2 PPP3CC MAML2 CTSC GABARAPL2 SEC24D CDK19 E2F3 UBE2J2 RAB21 ARHGEF18 INO80D INPP5D CDYL SP100 FRMD4B IFI16 UBE2G1 GATAD2B EPB41L2 FER IPCEF1 NDRG4 PTPRE TSPAN5 PTTG1IP STX3 NENF ELAPOR2 SLC60A2 TRIM27 CDKN2D PDSS2 COPS7B STXBP5L CBR4 RNF38 BRSK1 MAP4K3 GMDS EML4 RNF145 ERCC5 DUSP22 INTU TRIO KLHL2 MAPKAPK2 PPP1R12B COMMD10 APOE USP25 RHBDD2 ANAPC1 LMO2 SCAF11 SOS1 ARHGAP21 OSER1 WASHC1 TOP1 CDIN1 SREK1 FBXL18 FBXO42 NBAS DENND2B CTBP2 GPAA1 TXNDC12 BNIP2 ACVR1 FRRS1L MGST2 LYRM4 FRA10AC1 NEK1 MAIP1 STX6 NIPBL UTP18 TBCK MAP3K20 RNF166 UCHL3 CTDSP2 SKAP2 CYFIP1 MDM4 ERP44 HDAC4 MAGED1 VGLL4 BNC2 NUP133 ATP6V0B LAMTOR4 PACS1 NAA35 FLI1 NUP58 ANAPC4 TUBB2A NFAT5 SERPINB6 SMC4 RBM27 SART1 CNR1 CLK1 SEZ6L2 FAM107B TSLIG1 ATP8B4 STAG1 SRSF11 NPDC1 STIP1 USP15 LUC7L3 RNASET2 HIVEP3 ZNF814 STMN3 ACSL6 STAT5B CHGB CTSZ ST3GAL6 ST6GALNAC3 ATP5PF SNX19 TMEM131 ERO1B TBC1D5 NCOA3 INPP5F SEMA4D HOOK3 FMNL3 NXN SLC25A5 ETV6 SIPA1L2 TRIM22 SLC1A2 XRN1 KCNQ1 ATG4C CLU SIK3 LARP1B COPA TAOK3 NPTXR RSRP1 RASA1 ARID3A PPA2 MAP3K2 OSBPL11 LRCH1 SON LRRC8C FAM193A LRRC41 FIP1L1 TENT2 TIGAR ARL2 RBBP5 PLOD3 RAF1 FYB1 PNPT1 DYRK1A PRKRIP1 UBE2R2 ATP6V1G1 CHST11 RNF121 CALM2 BANP POU2F1 CDC73 SEMA5A FRG1 AFF4 NHLRC2 RBM33 PPM1B RALGAPA1 GNB4 HERC4 SPPL2A BMAL1 DAP3 GNAI3 CCNK SNAP23 BEX3 QTRT2 ARHGAP25 NUMB PACS2 PBRM1 RAPGEF6 FNBP1 FMNL2 SKI SMARCAD1 TMEM87A FEZ2 UBAC2 ODR4 AOAH CDC123 CREG1 BLNK SENP5 MSN GCA SIPA1L3 APPL2 ASCC3 XPO5 PPDPF BEX4 CHCHD3 NOC3L GNAI2 ATP10D COP1 AMMECR1L GK UBAP1 USP34 MCMBP EBI3 ALOX5 PPIP5K2 FAM168A CRLS1 ATR PDE8A RAB31 PCSK1N KIF20B NFIA LHFPL2 ATXN1 PML CHSY1 ERC1 CALM3 DIAPH2 RPS9 ZNF326 IL4R SMARCE1 GK5 WNK1 UBN2 SRP9 SPATS2 PCSK5 SEC11A GPC1 ZNF638 RASSF8 PHF21A PARP4 MBD3 HEXA ELL2 PNMA8A BABAM2 ACIN1 CHORDC1 CHIC2 GAB2 RBBP6 FHIT PACSIN2 SCD5 SCOC ABHD3 SLC8A1 EIF2AK3 ATM PCID2 PLAGL1 ZNF398 IQCB1 VSIG4 PALD1 UBALD2 AKAP13 RCOR1 DDX10 ZNF280D SYT1 ZNF611 CKB KCNC2 ARFGEF2 DNAJC2 SRSF1 RCBTB2 IDE ATXN2 AMD1 CCK MTSS1 NDUFB3 TRAK1 YY1AP1 USP53 TNS3 DR1 ANKRD12 AFG2A PICALM BCL2 ANKRD17 TSPAN7 TBL1XR1 MEGF10 TMEM123 ZNG1E HLA-DRA ATL1 GRIA4 METAP2 STMN2 DOCK2 MAPKBP1 SAMHD1 CD58 RALGAPB MLLT6 KAT2B SBNO1 GRID2 PHLPP1 BRAF ECPAS TMEM243 SMU1 HYCC2 KCNJ5 TXNDC11 CNOT6L CSNK1G1 DCAF10 CLTB TAF1 CHD6 PDCD10 MTR ARPC1B EIF3A XKR6 ZBTB16 FAM133B G3BP2 SPATS2L NOTCH2 SARNP CTNNA1 TUBB3 PRDX6 ANKRD36 KIF3A CALN1 SHQ1 DPYD RFWD3 RRBP1 VCL KTN1 HRH2 NAP1L3 VASP SENP6 LRRC8D ARFGAP3 STT3B MTUS1 MACO1 LYST ABL1 WDFY4 PIP5K1A NSG2 SPTLC2 SLC25A28 POU2F2 TBC1D23 GALNT1 ANXA5 DNMT3A EIF5B ABI1 UGP2 ZC3HAV1 WAC NEDD8 PIP4K2A C1QA CACNB4 FOXJ3 ANK2 EID1 TUBB4B BRWD1 SLTM PPARG NUP153 IPMK MBP NAA25 NRF1 G2E3 HIBCH PRKD3 DRAM2 ZMIZ1 APLP1 PAPOLG KMT2C PSMC5 SCAMP1 PKM ACSL3 ADPGK ZNF595 SIPA1L1 MAP1A ST7L CORO1C MANBA PUM1 KPNA4 CDKAL1 NRIP1 HIRA IQSEC3 SMAD7 ZNF710 RFFL HSPA8 MAP1B SNCG GNAL PARL SRGAP2 ATG5 EHD4 FAM169A TGFB1 MEGF8 MIS18BP1 CCAR1 DDX55 REPS1 WAPL CALM1 IL17RA STARD13 TMPO ASB7 N4BP2L2 FOXN3 P4HA1 PSMB7 A2M CRLF3 RNF213 VPS8 RASSF4 IWS1 HSPD1 ACAP2 SURF6 HIF1A THY1 ATG7 ZBTB43 ARID2 AAMDC FOCAD PDXDC1 GOLGA4 SEZ6 PTAR1 RERE RNF149 MORC2 ATP5MG UBR3 ARID5B MTAP RXFP1 CTSS CARTPT MAP1LC3A SEM1 HERC5 SYN1 MIF CEND1 SRRM1 NUBPL TRPS1 CADM3 RUFY1 ITPR2 CAMK2B ILF3 PHC2 MED13L HLCS UBC BRD7 CLIP3 CISD1 SLC4A8 ATP1B1 APOC1 SDCCAG8 ATXN7L1 C1QB AHR SAMTOR LY6H TMTC2 ARL6IP1 ZNF407 TMEM59L MAPK8 SCG3 TMEM35A THOC1 BBX AFDN MITD1 MED27 NDC1 ELMOD1 HPS3 CDK12 DAPK1 RNF19A GFRA2 NDUFAF5 DKK3 TLN1 PTPN2 MED12L CDC42BPB TRIP11 RNF114 HLA-C WDFY2 JMJD1C CPM MAF GLB1 RAP1GAP2 DOC2A ATF2 HNRNPA2B1 SERPINB9 TMF1 DDX46 SLC7A8 TFAM CWC22 MAP7D2 RAB5A HACL1 KCND2 FMR1 RFX7 GAD2 PRKAR1A SERP1 AQR DAGLB CFLAR WDR70 SNU13 ZNF430 DLG1 IFNGR1 SNX24 DOK6 UTP6 VAMP2 CTR9 MAP4K5 ERICH1 CACNA1E AKAP8L PSMA3 GNPAT USP37 PCSK7 PCDH17 ANP32A DDX21 COX6A1 SERINC5 PCF11 ZNF562 CELF2 TCEAL6 HIPK3 NUFIP2 SLC38A2 SET RGS16 PGAM1 MTCL2 KIF5A TRIM23 MCPH1 PIK3CD UBE2I TCEAL2 TMEM132D ZSWIM6 CLASRP RAB6A CDK17 METTL15 MAP4K4 TSPAN3 PGM3 BDP1 IMMP1L DNAJC9 SOS2 KPNA1 ZNF263 ATXN7 UBE2D3 PPARD TMBIM4 ZCCHC8 SUSD1 MSH3 PAPOLA ERP29 P4HTM RFX3 PEAK1 CBL TRAPPC8 ACAP3 RNF130 GAB3 LRBA PEBP1 GALNT10 SP4 MAML3 PPP4R3A HEXB VPS37B ABR NDUFC2 FAM76B ARFIP1 PLPPR4 KHDRBS2 SMARCC1 ATF1 MLLT10 CENATAC CCND3 CSTPP1 CNOT7 CCDC66 RNASEK SPOPL CLEC16A CYB5R4 RREB1 CAPZB SLC35F3 DCAF1 TMOD3 TSPAN14 STAT3 REL HNRNPC SRGAP3 IQGAP1 ANKS1A RASAL2 ATP11C CCT7 FBXO11 RAB3A ITSN2 PPFIA1 ABCB7 ATP2B2 CMIP SPECC1L CHD2 KIAA0825 CTNNBL1 PTEN PHACTR2 MRPS31 CHKA UBXN7 RIOK3 STRN RNGTT PCCA DOCK10 CHL1 PCP4 ATF6 GNG7 YTHDF3 TLE4 OTUD3 NCK2 CPNE1 ALPK1 LEMD2 PGRMC1 HSPA1A SPAG9 SH3RF1 MIDN PRKAB1 MAP9 WNK3 SPATA6 HDAC9 RBM6 STK4 YWHAG SESN1 DHX15 SF3B1 MYRIP ASXL2 NEFL MINK1 TRIM24 PIGN ITM2C RNF217 CEMIP2 PURB RHOT1 CPQ SAFB2 MSMO1 FBXW11 LRRC7 TNRC6B SIMC1 CYBB CUL3 SLC32A1 USP3 MSRA UBE2E3 SMG1 CYBA HDAC8 LIMS1 B4GAT1 GAD1 NRP2 DIAPH1 EFHD2 TAF2 NEK9 ZBTB20 KDM4B MNAT1 ZNF654 ST6GAL1 CLPB BTRC PSEN1 ENO2 PDGFC TPP2 CNOT4 PARP14 PTGES3 HS3ST4 CYTH1 CDK5RAP2 ZCCHC7 DDX5 LRRK2 DCAF6 NPC1 SAMD4A SELENOM ANKHD1 NUP93 RCOR3 SNX9 NUDT9 TRIM25 TUBA4A VCF1 CTTNBP2NL SCFD2 B3GAT2 PCBP1 SRGAP1 AREL1 PPP2R2A CDC42SE1 SLC22A17 CD74 RSU1 PHC3 DGKG PPP6R2 KHDRBS1 STK35 SPATA13 ATP5IF1 STAU1 APBB1IP XYLT1 DIPK1B DENND4C GRAMD4 EHBP1L1 IGF2R HMBOX1 ATF7IP2 SLX4IP KIAA0753 ITGB3BP P2RY12 CCNY ARID1A HERPUD1 FBXL17 ARID4B FUT8 GNG3 PHTF2 SMAD3 NGLY1 GPI PLXDC2 ADAP1 RBPJ SFSWAP LIPA HSPBAP1 SH3BP2 CWF19L2 EMC2 ARFGEF3 UBR1 SRSF6 LBR NUDT3 MKNK2 C19orf25 CENPP PREX1 NAP1L2 GANC ATP1A3 PSMA2 UBE2E1 DNAJC1 RPS19 GNA12 MKLN1 MPHOSPH8 STK38 DOCK4 CPE PAK3 PHF2 OSBPL3 GNA13 DYNLL2 AP2M1 VPS13D CREBRF TNRC6A BTBD7 CD200 TRIM26 SSH2 PABPC1 TNKS2 TOMM20 TLK2 TBXAS1 PLD3 NRSN2 LPCAT2 SAMD4B MTHFD1L STX16 NDEL1 BAZ1A TPK1 SLC6A1 SF3B5 SELENOS LRMDA ZNF655 FTO SYT13 URGCP EEF1D FAF1 EPC2 PAN3 PTK2 HTT DYNC2I1 ATP6AP1 NAV3 COMMD1 RCHY1 JAZF1 IVNS1ABP RANBP3 USP49 YBX1 SNX1 RABGEF1 PRDM1 ARNT ANKRD36C SEMA3C CCDC93 SRGAP2B EPC1 AHCTF1 ACTR1A TET3 MED15 VIRMA STXBP3 MRTFA GBF1 MIDEAS EPB41L3 GCNT2 PNN WIPF1 BCAS3 IPO11 ARHGAP32 GPBP1 SHOC2 CENPC MAGOH RAPGEF1 ATP5MK CFL1 VDAC3 ZKSCAN5 ARHGEF7 AGFG1 TRIP12 GABBR1 NRDC DENND4A MDH2 DHRSX TRIM13 HADHB GPATCH2L MORF4L1 SPIDR RBM28 UBE2K ZFX STK17A RAP1A NCKAP5 RSPRY1 SLC30A7 NUP160 HSPA4L SGMS1 CWC27 ELF1 MAP3K3 FKBP5 ITGB1 GSN CTTNBP2 PHIP NCKAP5L MOB1A FUS CD84 CBFB CPNE8 MYCBP2 CHSY3 MON2 ZNF394 FKBP15 CLIC4 PARVG TASP1 MERTK HSPB1 INTS7 ACSL1 RASA3 ZNF516 ARL5A CREB1 ANAPC16 INTS6 ASH1L SERGEF PAM AFTPH UBXN2B NLK PDE2A PPP1R12A SETD7 MARK3 TPM3 LYN STK3 KCNIP4 ITPR1 H2AZ2 ATP6V0C HNRNPU PPAT HSPA1B RAB3C SNRPN UBTD2 SLC2A5 SERINC3 SENP7 SMAD5 TUBA1A ADK ALMS1 TCF12 SGK1 TUBGCP3 TSPYL4 CEP350 TNKS RTN3 SEC61A1 DNAJC6 CAB39 ZNF594 CREBZF NINJ1 CALY PIBF1 AHI1 FMNL1 ATP9B VPS54 UBL3 NARS2 TRPC4AP ACTG1 PDE1C SEC24B ARSB ELP4 MYO1F ROCK1 SCAPER CTDSPL2 EPHX1 NRXN2 SETBP1 ARMC1 GPCPD1 INO80 MACF1 ADAM28 AP3B1 AGPS MIGA1 GSK3B UBR5 SPECC1 LSG1 KCMF1 TFEC GTPBP1 MBIP ATP6V0A1 MCCC1 GLO1 RRN3 SLAIN2 SRCAP RBM26 SCLT1 ZSCAN18 PARP9 SCAMP5 KIF16B C1QC FOXN2 NFKB1 NOL4L RELN LEMD3 RNF216 ENDOD1 WLS KCNMA1 ARGLU1 MED17 ZNF75D FOXP1 EXOC4 PTBP2 SH2B3 DDX39B ZBTB35 PAG1 FAM120AOS SDHA RC3H2 LARP4B UBE2D2 MCU ASXL1 CDK8 CSNK1D GLIPR1 ARB2A FOXP2 CUL4A ADNP VGF PPARGC1B ZNF117 RAB10 SCN1A VKORC1L1 TLR1 PER2 MAP3K1 JMJD6 RALYL SETD2 HLA-E AGAP1 GAB1 WDFY3 UBE2W RAB28 ARHGAP22 SAT1 FXR1 SERINC1 SRSF10 ARL15 ANLN TBC1D1 GON4L ZNF782 CEP83 PRDM11 OLR1 SLC4A7 DDX17 RNF8 SP3 NOL10 DNAJB6 SLC24A2 CNOT2 UHRF2 RAB40C KLHL5 MYO9B MAD1L1 LONRF2 FAM222B BAG3 KLC1 CACUL1 ATE1 SH3GLB1 NRDE2 SFPQ ARHGAP17 TBC1D14 KDM5A EED SPOCK1 SPI1 MLH1 GHITM CCDC88A NSRP1 EYA3 MDN1 CDH13 SCFD1 REV3L PITPNB RTF2 RNF138 ZBTB40 DTNBP1 DIS3L2 PLD1 CHFR AEBP2 MACROD2 HIP1 PLEKHA2 RAB7A MYOF PHYKPL ARHGAP27 NAIP MBNL2 CCNL1 KIF13B GBE1 MALT1 SUPT3H ZNF787 RINT1 CREBBP SURF4 FMN1 LRRC69 SMAP2 TTBK1 FHL1 VTA1 SCG5 NFATC2 CFDP1 NUP42 DOCK8 DYNLL1 RDH11 CKLF AP2B1 ACBD6 ZNF721 FCGBP SOAT1 GUCY1B1 CXCL14 MBD5 TRAF3 RARS2 CAST TMEM117 PPM1D PJA2 SYNGR1 WDR59 FIG4 TOP3A ALS2 EIF4G3 RALGPS2 CUX1 CLINT1 GBA2 WASHC4 STK11 PREPL PRKCB INPP4A FCHSD2 WDR33 CLTC BRCC3 MCF2L SCG2 STX18 ADAM23 RNF144B HSPA2 TPD52L2 ZC3H3 XPO4 MGAT5 MORC3 BAZ2B YBX3 MITF ZFAND3 EIPR1 SPINT2 YY1 REEP5 ZNF37A CACNA1A RPRD2 TGFBR1 PLCG2 ARPC2 DDX50 UBR2 STYXL1 EXOC6B BROX SCMH1 NSUN6 EPSTI1 SYNDIG1 MED4 SNF8 FAM135A TANC2 DNAAF9 HEATR5A AIDA PPIG SAMSN1 PSMA1 THADA NOP58 TAB2 CPED1 PSMD1 SFT2D2 VPS35 BAZ2A NR3C1 HERC3 DCAF13 RCSD1 PADI2 PPP2R5E NAA50 SUMF1 C2CD5 OLFM1 SLC35D4 DIP2B PAXBP1 SRRM2 EP400 USP6NL MARK2 AFF1 KANSL1L RBM47 ST8SIA4 GABRB2 APAF1 NF2 UNK SH3RF3 TDRD3 BHLHE41 BBS9 MSH6 MAN2A1 SETD5 PHF20 KMT2A CDRT4 DNM2 CUL1 HNRNPH1 MRPL1 SNCB NAA15 XPO7 AMPD3 INTS12 RAPGEF2 STMN1 SEC24A LIX1L TUBA1C RNF208 PKN2 EVI5 NAT14 BTG1 BLCAP NUP107 RB1 CNOT10 STXBP1 SSH1 CHPT1 OFD1 ARHGAP26 ELMO1 ZFYVE16 VMP1 EIF3H RAB43 METTL9 GNAS CYBC1 GATAD2A MOB4 RHOA NPL ACYP2 C2CD3 OSTF1 TAF1C TCF20 ARHGEF40 FRYL HACD3 ELAVL1 P2RX7 ZFR ZCCHC14 PNISR TLE5 STAT6 NAPB KDM3B SETX STX5 MTRR PIGL ADAM17 DCAF5 FBH1 BRSK2 PRKAR2A KIF5B LRIF1 ORC2 GAPVD1 MT2A NFKBIA MAN1C1 USP4 NAA30 ZNF573 PTPRC TTC27 UBP1 GUCY1A1 MEF2A B2M BMP2K NECTIN3 FAM13A ETF1 ZMAT2 TLR4 NFYA RBM25 AP2A1 PRRC2C EIF2A SRSF7 SHISA9 TTC28 YAF2 KIF21A PELI2 MACROH2A1 MTMR3 CEBPD WDR43 CEP85L SUMO1 SLC30A5 ZNF251 N4BP2L1 MAX TPI1 MOAP1 ZNF804A SH3BGRL2 SNAP25 FNIP2 FGL2 SPEN SEC31A USPL1 NMRK1 ZNF592 NFX1 ARIH1 ATAD2B SOX5 TMT1A SLC12A6 MGAT4A KANSL1 NDUFS5 ATP11A BRD10 NSMCE2 CALB2 PTPN13 GNL1 SLC25A13 OXSR1 TAGLN3 DLGAP2 ANKRD44 UTP3 PSME4 KDM3A YEATS2 HCFC2 PIK3C2A PKD2 EPS15 DNAJC13 WDPCP HSD17B11 IST1 RNF13 DPP6 GAREM1 PIM1 KDM6A MIMS1 SMG7 YME1L1 VAC14 GTF2H1 ZMYM5 RALY CCDC7 KHDRBS3 NUP54 CPSF6 COA1 CYP46A1 SHTN1 MRPS11 EFR3B ATF7 SAP30BP HBP1 HNRNPH2 ZNF207 EWSR1 ANKRD10 MAST1 CNOT6 LRRFIP1 NSMAF ACTR10 CHD9 GDI1 PPP2R3C IKZF1 ACER3 FGD4 IRAK3 NAF1 MDM2 HSD17B4 PTPRN OXCT1 NDRG3 VTI1A R3HCC1L CCNL2 TAF1D ZFAND6 ZDHHC20 NARF ADD1 NCOA2 LCOR H2AC6 ARID1B NCDN DSE PALM2AKAP2 ADAM10 HNRNPD SMC5 WDR37 FUBP1 ATOSA PIK3CB GRB2 HLA-DMA BTBD9 IRF8 UCHL1 NCAM1 ADIPOR2 FBXO44 JUNB TIMP2 ZNF559 NCOA6 JAK3 RUNX1 EIF3B XPO6 OPA1 PDE4B INVS PIK3CA HMOX1 DSCAM SLC39A11 SPP1 RELCH SMCHD1 RANBP2 RAB12 NFATC3 C3 FCHO2 FBXO38 IL6ST DNAJC3 CCNT2 ZFP91 PRKAG2 DENND5A PRP4K PRKN EPS8 TANGO6 MAVS KCTD16 TOR1AIP2 NFE2L2 TCAF1 PANK2 LPAR1 SDK1 OTUD7A ATG3 FNBP4 GRN ATP11B PSIP1 CELF1 AVL9 SEC62 CD47 USP1 PRPF38B NPIPB5 SETD3 HCLS1 INA RAP1B BPTF GLRX3 CAMK2N1 DOCK5 SNX29 CEBPB MAPK14 ZNF432 CTNND1 RUBCNL TRA2A PTBP3 SH3TC1 PTPRJ DST IL1RAPL1 RESF1 AKT3 B3GALNT2 MLLT11 TJP1 PLCL2 RNF4 NAMPT TMEM130 ZNF141 TASOR PIKFYVE S100A6 UGGT2 PRPF18 NUP214 CDK14 COXFA4 DNM1 TRPM2 PDS5A RAB8B CEBPA DNER RPTOR ZNF587B DYM ETV5 RBFOX1 CSNK1A1 USP5 TMED9 PELI1 CA5B CPLX1 MED13 NRXN1 PEX2 CRK PARN RAD51B CNTLN CCDC136 GOLGB1 MYLIP PLSCR1 KLF3 ZBTB7A NAA16 RUNX2 NCOA1 DISC1 ITPRID2 MYH9 MTHFD2L R3HDM2 PRCC TXNIP MAST2 DDX3Y CTSH SGTB SLC39A10 LAPTM5 REST HNRNPL CAP1 ADAM9 LSM14A LDLRAD4 ABHD14A PER1 USP24 NSG1 FNDC3A STRADA ZDHHC7 HLA-A UXS1 GRK3 ADH5 NFIC ANKFY1 SMG6 MAP2K5 AUTS2 N4BP1 UGCG RALGAPA2 BACH1 KCTD20 SERTAD2 CYRIB WHAMM KPNA5 IARS1 ARHGDIG ZNF33A RPE PCNX1 DCUN1D4 BAZ1B CCNT1 TAF3 LPCAT3 VSIR RCC2 ATP6V0E2 ARFGEF1 HM13 CCDC85B BTAF1 SYNRG NKTR WWOX STAG2 VAPA SPOCK2 PBX3 TNPO1 EIF1B WSB1 MB21D2 PYGB SOCS6 AKAP10 USP47 TPCN1 SND1 OSBPL9 ZNF277 TANK SLC35E3 SMARCAL1 NHSL1 ATG10 INTS4 DENND1A BMERB1 LRCH3 RIC1 TBC1D4 CPEB4 TTC17 AIF1 LRP1B SERBP1 EXT1 CHD1 TBC1D8 ZC3H7A OTULINL EIF3F IGSF21 REEP1 ZBTB44 CNTNAP2 TRAF6 INTS10 PPP3R1 NSD3 CCDC117 RYBP BCL6 ARHGAP15 DYNC1I1 HP1BP3 ATL3 SLC25A32 FASTK ARL6IP5 TMEM163 USP42 RANBP9 CCDC174 KDM7A ZC3H18 MAN1A1 NCOR2 COX4I1 HELZ UVRAG CD86 GPHN YTHDC1 SLC35E2B BCOR TRAPPC9 GARRE1 TMEM65 INTS3
Column: ALZ-21-e70012-s033.xlsx-S14_NDD_NC_Microglia10_DEGs-Unnamed_1

Paper: PMC12061851 (part 2 of 5)
